Paper: PMC12077484
Source: Rummagene, which extracts columns of genes from supplementary tables. Genes are given as human symbols even where the study used another organism, and not in the table's order.

Column: KEPI_20_2503126.nxml-Table_2-SYMBOL
Genes (24): CAMK1D, CCNH, CDH13, CFAP20DC, DIAPH3, FAM110B, GDE1, GLB1, GRK7, IL1B, IL3, IPCEF1, MAP4K4, NETO2, NMBR, NR3C1, NUDT12, PPM1A, RPS6KA3, SMARCA2, SPATA13, SUCLG2, TPRG1, ZNF536
